Paper: PMC8610286
Gene lists read by software from the paper's tables and supplementary files (Rummagene). Names were converted to human gene symbols, whatever the organism studied; row order is not kept.

Column: pgen.1009869.s003.tsv--hgnc_symbol; pgen.1009869.s003.tsv--gene
Caption: identified 1293 genes enriched with network perturbations in cancer (Figs 2 and 4A and **S2 Table**)  Cancer hub genes (tsv).(TSV)  Click here for additional data file
Genes (1287): A1BG AAK1 ABCA13 ABCC9 ABCF2 ABT1 ACTA1 ACTBL2 ACTL6B ACTN1 ACTN2 ACTN3 ACTN4 ACTR3B ADAM17 ADAM29 ADAMTS3 ADAMTSL4 ADARB1 ADCYAP1 ADIPOR2 ADNP ADORA2A ADORA2B AGPAT1 AGR2 AGTR1 AICDA AJUBA AKAP1 AKAP12 AKT1 ALDH1A3 ALDH5A1 AMH AMOTL2 AMY1C ANGPT1 ANGPT4 ANKK1 ANKLE2 ANKRD17 ANKRD6 APBA3 APLN APPBP2 AQP6 ARAF ARC AREG ARF4 ARFGEF2 ARHGAP24 ARHGAP36 ARID4B ARNT ARPC5 ARRB1 ASB5 ASCL1 ASNS ASPM ATF7IP ATG10 ATN1 ATP12A ATP1A3 ATP1B2 ATP1B4 ATP2B2 ATP2B4 ATP5F1B ATP5MC1 ATP6V0B ATXN3 AURKA AURKC AUTS2 AXIN1 AXIN2 BAG2 BAMBI BAP1 BAZ1A BCAR1 BCAS2 BCAS3 BCHE BCL2L2 BCS1L BECN1 BET1 BGLAP BIK BLTP1 BMPER BMS1 BPTF BRAF BRCA1 BRCA2 BRD3 BRD7 BRIX1 BRK1 BRPF1 BSN BTC BTN2A2 BTNL3 BYSL CA6 CAB39 CABP2 CABP4 CACNA1G CALCOCO2 CALM1 CALM2 CALM3 CALML3 CAMK1 CAMK2A CAMK2B CAMK4 CARM1 CARNMT1 CASP1 CBL CBX6 CCDC120 CCHCR1 CCL16 CCL3 CCN2 CCNC CCND2 CCND3 CCNE1 CCNF CCR9 CCT2 CCT3 CCT8L2 CD44 CD6 CD70 CD79A CDC25B CDC37 CDC42 CDC5L CDH17 CDH18 CDH2 CDK13 CDK14 CDK16 CDK19 CDK4 CDK5 CDK6 CDK7 CDK8 CDKN1C CDKN2A CDKN2B CEBPG CEBPZ CELA1 CEP70 CFC1 CFC1B CHD1 CHD3 CHD4 CHD9 CHKA CHRM2 CHRM3 CHRNA2 CITED2 CKM CLCN5 CLDN10 CLEC11A CLGN CLIC3 CLIP4 CLOCK CLSTN3 CNIH1 CNKSR2 CNOT3 CNOT9 CNTN3 COG6 COMMD7 CPB2 CPNE1 CPNE3 CPNE4 CPNE5 CR1L CREB3L1 CREBBP CRTAP CSF3 CSNK1E CSNK1G2 CSNK1G3 CSNK2A1 CSNK2B CSRP3 CTBP2 CTCF CTCFL CTRB1 CTSZ CUL1 CUX2 CWF19L2 CXCR4 CXXC4 CYP1B1 DACH1 DALRD3 DAXX DAZAP2 DBF4B DCN DDX10 DDX17 DDX18 DDX21 DDX27 DDX31 DDX54 DDX55 DDX6 DHX15 DIO3 DIP2A DISC1 DISP1 DISP3 DKC1 DKK2 DLG1 DLG5 DLK2 DLL1 DLL4 DMAP1 DMP1 DNA2 DOCK4 DOK5 DOT1L DPEP2 DPM2 DPP4 DPYSL2 DRD1 DSG3 DSTYK DTL DTX1 DUSP1 DUSP10 DUSP11 DUSP16 DUSP2 DVL3 DYNLL2 DYRK1A E4F1 EBF1 EBNA1BP2 EBP ECT2 EDN1 EDN3 EDNRB EEA1 EEF1A2 EEF2K EFNB1 EGF EHHADH EHMT2 EIF1B EIF4EBP2 EIF6 ELANE ELAVL1 ELAVL2 ELAVL4 ELF5 ELK4 EMB EML4 EP300 EP400 EPHA1 EPHA2 EPHA4 EPHA7 EPHB1 EPHB3 EPHB4 EPN1 EPN2 EPX ERBB2 ERBB3 ERBB4 ERBIN ERCC2 ERCC3 EREG ERGIC3 ERRFI1 ESCO2 ESR1 ESRRB EZH2 F9 FAT4 FAU FBL FBLN5 FBXL4 FBXO11 FBXO2 FBXO45 FBXO8 FCER1A FCER1G FERMT1 FERMT2 FGF17 FGF18 FGF2 FGF21 FGF5 FGF9 FGFBP1 FGFR2 FGFR4 FHL2 FHL3 FKBP9 FLRT3 FLT4 FN1 FOXA1 FOXN1 FOXN4 FRAT1 FSHR FSTL1 FTL FTSJ3 FXR2 FZD1 FZD10 FZD2 FZR1 GAB1 GABARAP GABRG2 GABRG3 GAK GAN GATA2 GCG GCH1 GDF15 GDF2 GFM2 GFRA2 GFRAL GIGYF1 GJA8 GJB6 GJC2 GLIS2 GLP1R GNAO1 GNAS GNG8 GNL2 GNL3L GOLGA2 GOLGA6L9 GORASP1 GORASP2 GOT1 GPC3 GPC6 GPR17 GPR32 GPR37 GPR37L1 GPR84 GPS2 GRB10 GRB2 GREM2 GRIA3 GRIK2 GRK1 GRM1 GRM4 GRM6 GRPR GSDME GSTA2 GTF2H5 GTPBP2 GTPBP4 GUCY2F GYPA HBEGF HCRT HCRTR1 HCST HDAC1 HDAC10 HDAC11 HDAC3 HDAC4 HDAC5 HDAC6 HDAC7 HDAC8 HDAC9 HELQ HEMK1 HEMK2 HGF HGS HHIP HHLA1 HIF1A HIF1AN HIP1R HLA-DQA1 HMGB4 HNRNPC HNRNPCL2 HNRNPU HOXA1 HOXA10 HOXB1 HOXC4 HOXD3 HPF1 HR HRAS HSF2BP HSP90AA1 HSP90AB1 HSPA1A HSPA2 HSPA5 HSPA8 HSPB1 HSPD1 HTR1B HTR2A HTR2C HTR3A HTR3C HTT HUS1 HYAL1 ICAM4 ID1 IDO1 IFRD2 IGFBP5 IL12B IL1RAP IL24 IL36B IL36R IL38 IMMT IMP3 IMP4 ING5 INHBE INSR INTS3 INVS IPCEF1 IQGAP1 IQGAP2 IQSEC1 IRAK1 IRF2 IRF3 IRF4 IRS1 IRS4 IRX1 ITGA1 ITGAE ITGB1 ITGB2 ITGB4 ITGB5 ITGB8 ITPR3 ITSN2 IVL JADE1 JADE3 JAG1 JAG2 JAK1 JCAD JMJD6 JMY JRK JUN JUNB JUND JUP KANK2 KAT2A KAT2B KAT5 KAT6A KAT8 KCNA4 KCNAB1 KCNAB2 KCNAB3 KCTD19 KCTD6 KDELR2 KDM1A KDM5C KDM6B KEAP1 KERA KIF14 KIF21B KIF22 KIF26B KIF2B KIF4A KIF4B KIFC3 KISS1 KLF15 KLHL18 KLK11 KLRC1 KMT2A KMT2E KPNA1 KRAS KRR1 KRT15 KRT2 KRT27 KRT31 KRT34 KRT35 KRT37 KRT38 KRT40 KRT78 KRTAP5-9 KXD1 LAD1 LAMA5 LAMTOR1 LAMTOR2 LAMTOR3 LARP7 LATS1 LATS2 LEPR LGALS1 LGALS3 LGI1 LGR4 LGR6 LHX1 LHX3 LIFR LILRB2 LILRB3 LIMD1 LIMK1 LIN7A LIPE LIPF LMNB2 LMO2 LMO7 LMOD1 LNX1 LPA LPO LRIT3 LRP2 LRP5 LRRC4 LRRK2 LTBP1 MAFB MAFF MAGEA8 MAGEA9 MAGEB2 MAGED1 MAGI3 MAML1 MAML2 MAML3 MAP2K1 MAP2K2 MAP2K3 MAP2K4 MAP2K5 MAP2K7 MAP3K1 MAP3K12 MAP3K20 MAP3K4 MAPK10 MAPK3 MAPK8IP2 MAPK8IP3 MAPK9 MAPKAPK3 MAPKAPK5 MARK3 MAST4 MC2R MCM7 MCRS1 MDFI MDFIC MDM4 MECP2 MED16 MED26 MED28 MED4 MEF2A MEF2D MEOX1 MEOX2 MET MFAP1 MGRN1 MIB2 MID2 MIER2 MIER3 MKRN1 MKRN3 MLANA MLST8 MLXIPL MMD2 MMP11 MMP7 MMS19 MOBP MORF4L1 MPHOSPH10 MRPL12 MRPL2 MRPL4 MRPS11 MRPS15 MRPS7 MRPS9 MRTO4 MSH6 MSLN MST1R MSX2 MTF1 MTOR MTUS2 MUC4 MVD MVP MX1 MXI1 MYC MYD88 MYH13 MYH8 MYLK2 MYO3B MYO9B MYOD1 MYOM1 NAA50 NABP2 NBEAL2 NCKIPSD NCOA3 NCOR1 NCOR2 NCSTN NDUFC2 NECAP1 NEK11 NEK4 NEURL1 NF2 NFAT5 NFIX NIFK NIPBL NISCH NKIRAS1 NLGN2 NLGN3 NLRP12 NOC3L NOC4L NOL10 NOP14 NOP2 NOP56 NOP58 NOTCH1 NOTCH2 NPRL2 NR1D1 NR2F6 NR4A1 NRARP NRCAM NRG1 NRG2 NRG3 NRG4 NRXN3 NSA2 NTF3 NTF4 NTN5 NTRK1 NTRK2 NTRK3 NTSR1 NUP50 NUP58 NUP62 NVL NWD1 OASL OGT OPRL1 OR2L2 OR4B1 OR4D2 OR56A1 OR5K1 OR5L1 OR5L2 OR5M1 OR6B1 OR6C1 OR7A10 OR7A17 OR7A5 OTOR OXT OXTR P2RX3 P2RY12 PABPC1 PABPC5 PAGR1 PAK1 PAK3 PAK5 PAPPA2 PATJ PAX1 PAX2 PBRM1 PCDHGA3 PCSK2 PDCD10 PDCD11 PDGFB PDGFRA PDGFRB PDK1 PDK4 PDLIM2 PDX1 PDZD2 PEG3 PENK PES1 PEX1 PFDN5 PFKP PGR PHACTR4 PHC1 PHC2 PHETA2 PIBF1 PICK1 PIEZO2 PIGR PIGU PIH1D1 PIK3C2A PIK3CA PIK3R1 PIM2 PIN1 PIP4K2A PKLR PKM PLA2G7 PLCB1 PLEKHA1 PLEKHA2 PLEKHF2 PLEKHG4 PLK2 PLSCR1 PLXNC1 PMCH PNMA1 PNMA2 POGLUT1 POLB POLDIP3 POLL POLR2B POLR2J2 POLR2J3 POLR3D POMGNT2 PORCN POTEI PPARG PPARGC1B PPP1CB PPP1CC PPP1R17 PPP2CB PPP2R2B PPP2R2C PPP4C PPP6C PRCC PRDM12 PRDM4 PRDM5 PRKAA1 PRKAB1 PRKAG1 PRKAG3 PRKCD PRKCE PRKCZ PRKD1 PRKN PRKRA PRMT5 PRMT6 PROKR2 PRPF31 PRPF40B PRPS2 PRSS21 PSMA1 PSMA8 PSMC2 PSMC5 PSMD6 PSPN PTGES3 PTGIR PTH1R PTK7 PTP4A3 PTPN1 PTPN11 PTPN12 PTPN5 PTPRJ PTPRR PUM3 PURG PWP2 R3HCC1L RAB10 RAB11FIP2 RAB28 RAB36 RAB40A RAB4B RACK1 RAD51C RAD54L2 RAF1 RAP1B RAPGEF1 RARG RARS2 RASA1 RASSF1 RB1CC1 RBBP4 RBBP7 RBL2 RBM19 RBM25 RBM28 RBM34 RBPJ RBPMS RECK REL RELA RESP18 RETREG3 REXO4 RFT1 RGS1 RGS10 RGS9 RHBDF2 RHNO1 RHOA RHOB RHOBTB1 RHOG RHOQ RNF112 RNF115 RNF126 RNF146 RNF217 RNF4 RNMT RNPS1 RORA ROS1 RPA1 RPA3 RPF1 RPF2 RPH3A RPL11 RPL13 RPL13A RPL15 RPL17 RPL18 RPL19 RPL23 RPL23A RPL26 RPL26L1 RPL27A RPL28 RPL29 RPL3 RPL35 RPL35A RPL36 RPL37 RPL37A RPL39L RPL4 RPL7 RPL7A RPL7L1 RPL8 RPLP0 RPN1 RPP38 RPRD1B RPS10 RPS12 RPS13 RPS14 RPS16 RPS19 RPS2 RPS25 RPS27A RPS29 RPS3 RPS3A RPS5 RPS6 RPS6KA4 RPS6KA5 RPS6KB1 RPS8 RPS9 RPSA RRP8 RRS1 RSL1D1 RSPO3 RSPO4 RTP4 RUVBL1 RUVBL2 RXRG RYK S100A12 S100A14 S100A2 S100A6 S100A8 S100A9 S100P S1PR1 SACK1D SAMSN1 SAV1 SCAP SCARA3 SCGB2A2 SCN1A SCN7A SCNM1 SDCBP SDK1 SEC22C SEC31B SEH1L SEMA3B SEMA3E SEMA4C SEMA6A SENP1 SENP2 SERPINA6 SERPINI2 SETD2 SF3B4 SFRP2 SGK1 SGK3 SGTA SH3GL1 SHANK1 SHANK2 SHANK3 SHC1 SHC4 SHISA5 SI SIN3B SIRT1 SLC18A2 SLC18A3 SLC22A1 SLC22A4 SLC22A7 SLC25A17 SLC31A1 SLC34A1 SLC6A18 SLC71A1 SLC7A6 SLURP1 SMAD3 SMAD6 SMAD9 SMARCA4 SMARCC1 SMARCD1 SMC5 SMC6 SMO SMYD3 SNAPIN SNCB SNRPB SNRPD3 SNRPE SNRPG SNRPN SNU13 SNW1 SNX25 SOCS2 SOCS5 SOS1 SOX4 SPARCL1 SPRR1A SPRR1B SPRY2 SPRY3 SPRY4 SPTBN4 SQSTM1 SRGAP3 SRP14 SRP68 SRPK2 SRSF1 SRSF3 SRSF4 SRSF5 SRSF6 SSH1 SSTR1 SSX3 ST6GALNAC1 ST8SIA2 STAC3 STARD13 STAT6 STK11 STK3 STOM STX16 STX17 STX1A STX8 SULF2 SUMO1 SURF6 SUV39H1 SYT1 SYT10 SYT11 TAB2 TAB3 TAF9B TAL2 TANC1 TAOK1 TAOK2 TAOK3 TAS2R5 TBL1X TBL1XR1 TBX3 TBX4 TBXA2R TCEANC TCF3 TCF4 TCF7 TCOF1 TCTN1 TDRD9 TEAD2 TELO2 TERT TET2 TFE3 TFIP11 TG TGFA TGFBR1 THAP6 TICAM2 TLE5 TMEM88 TMPRSS11F TMT1A TNK2 TNKS TNNI3K TNR TP53 TPD52L1 TRAF1 TRAF2 TRAIP TRAK1 TRAK2 TRIM22 TRIM23 TRIM27 TRIM28 TRIM38 TRIM41 TRIM46 TRIM54 TRIO TRMT1 TRPC7 TRPV1 TSHR TSPAN14 TSPAN15 TSPYL2 TTN TUBB8 TUBE1 TXK TYRO3 UBA52 UBB UBC UBE2C UBE2I UBE2K UBE2N UBP1 UBQLN1 UBQLN2 UBXN7 ULK3 UNC13C USF1 USH2A USHBP1 USP51 USP54 USP9X UTP23 UTP4 UTP6 VCAM1 VDAC3 VHL VIP VPS37C WBP2 WDR36 WDR46 WDR6 WEE2 WIF1 WNT1 WNT10B WNT16 WNT2 WNT3 WNT5B WNT8A XYLB YAP1 YBX1 YBX2 YEATS2 YTHDC2 YWHAB YWHAE YWHAG YWHAH YWHAQ YWHAZ ZC3H12A ZC3HAV1 ZDHHC3 ZFP36L1 ZFP36L2 ZFP57 ZFP90 ZFPM2 ZFYVE28 ZGLP1 ZNF136 ZNF197 ZNF417 ZNF467 ZNF48 ZNF619 ZNF649 ZNF655 ZPR1 ZSCAN5A
